Gene lists read by software from the paper's tables and supplementary files (Rummagene). Names were converted to human gene symbols, whatever the organism studied; row order is not kept.

Genes (7): F7, F8, F5, ATP5PF, F3, F9, F2
Column: 1471-2350-14-57.nxml--Family
Caption: the nine couples harbored deafness-causing mutations in the same gene received prenatal diagnosis (Table **2**)  Prenatal diagnosis and pregnancy outcomes of couples harbored deafness-causing mutations in the same geneF1F2F3F4F5F6F7F8F9

Paper: PMC3680026
